Paper: PMC7011260
Gene lists read by software from the paper's tables and supplementary files (Rummagene). Names were converted to human gene symbols, whatever the organism studied; row order is not kept.

Column: 10194_2020_Article_1087.nxml--Gene_variant
Genes (31): PRDM16, LRRIQ3, MEF2D, IGSF9B, TRPM8, SPINK2, GPR149, MTDH, FGF6, ADAMTSL4, GJA1, PLCE1, MED14, SUGCT, LRP1, SLC24A3, KCNK5, WSCD1, NOTCH4, FHL5, ITPK1, TSPAN2, PHACTR1, RNF213, CARF, HPSE2, CFDP1, NMUR2, HEY2, NRP1, ARMS2
